Paper: PMC9438896
Source: Rummagene, which extracts columns of genes from supplementary tables. Genes are given as human symbols even where the study used another organism, and not in the table's order.

Column: fmolb-09-973955.nxml--Unnamed_0
Caption: and named according to their tissue of origin (Chmurzyñska, 2006; Hotamisligil and Bernlohr, 2015) (**Table 1**)  FABP family members and their functionsFABP1FABP2FABP3FABP4FABP5FABP6FABP7FABP8FABP9
Genes (9): FABP7, PMP2, FABP1, FABP5, FABP2, FABP4, FABP6, FABP9, FABP3
